Gene lists read by software from the paper's tables and supplementary files (Rummagene). Names were converted to human gene symbols, whatever the organism studied; row order is not kept.

Genes (1056): PITHD1, NFKBIL1, LINGO3, CREB3L4, AHRR, RPS6KA4, HOPX, LPCAT1, SUMF2, GPR162, ETV7, SELENON, PRDM10, PANK2, RPS3A, B9D1, KIAA0513, ZDHHC14, VPS25, QTMAN, FBRS, RALB, PTH2R, APOL3, B4GALT2, TOR4A, TRAF3, LMO1, CLK3, KIF3C, HNRNPL, ARHGAP20, PTGDR, NRDE2, HSD17B8, TP73, GJC1, MAD1L1, ENTPD4, CFLAR, TRIM69, SCUBE2, EIF3I, RAB34, TREX1, ARRB1, LZTS2, S100A5, SGIP1, CCDC88C, C1orf226, MIB2, PATL2, H2AC19, NPM1, FXR2, NNMT, GNG12, INPP5E, PRRT3, SBNO2, TMEM176A, LDLRAD3, CLDN10, SUSD6, RPS5, IGDCC3, CCDC24, PDLIM7, IL2RB, ZBTB4, NFATC2, LRRC43, TBC1D9, MAS1L, WNT8B, MCRIP1, RELL1, INCA1, TGFBR2, ZFPM1, PIK3IP1, CALHM2, REST, SIK3, TNFRSF1B, RBM26, STXBP4, TBC1D14, PLEKHG6, SNED1, ADGRA2, PLXND1, SELENOT, TLE3, DUS2, PPIL2, NFIC, FRMD4A, NFE2L3, PRSS23, GPRC5C, CDHR3, EFNA1, HNRNPUL1, KLHDC4, HOXD3, CRTC1, RSPH6A, TNN, ARID5B, CYP1A1, ANXA4, HAP1, GALNT16, SEMA7A, CIRBP, POLQ, CYP26B1, JARID2, RGS3, LRRC8D, MANF, PPP1R1B, RPL4, DNTT, CCDC33, SSH1, TELO2, PIM3, MFHAS1, TDRD10, NADK, PRRT1, ZC3H12A, CSRP1, TRAF5, ANGPT2, FKBP1A, UXS1, ZP1, GAS7, CELF1, MS4A15, POP7, REM2, LHPP, PPP1R9B, POLRMT, ATF3, MAP2K5, KLHDC8B, VARS1, PTBP1, RYBP, TBCD, RECQL5, JMJD8, DTX1, SLC43A2, RIN3, GAL3ST3, EXOC2, NTF3, ANKLE1, IGSF9B, KSR1, RAPGEF1, ARPC1B, HTT, MAPK13, REEP4, RXRB, NCMAP, PSTPIP2, TRAF4, ADH1C, PSMB8, SFRP5, BCO1, ARHGEF26, IL17RC, TNIP2, ATP5MJ, SLC9A3, IL1R1, XXYLT1, AP1M1, FBXO5, MTSS1, PIK3R5, USP22, CLSPN, FES, PPAN, ASNS, STXBP5, VWA7, PCF11, SEMA3A, DYNLL1, DGKA, FAM171A2, RAD52, TAOK3, UBE2C, TCP11, HPS4, DIABLO, CNR2, PNMA1, MAPKBP1, PRX, CYSTM1, PITPNM2, BNIP2, RBPJ, PTK2B, TPM4, ECE1, EML3, INPP5K, ACAP3, KIF5C, IZUMO4, C10orf95, IGF2BP3, RCAN2, MATR3, GPR39, PITPNM1, MXD3, FCRLB, FKBP5, ZFHX3, NTPCR, ADARB1, LKAAEAR1, NAV2, GALK1, SACK1G, CBX7, ELF2, BMF, PRKCZ, RNF39, DNASE1L2, DTHD1, CSNK2B, SNX10, MBLAC1, PLD2, FBXL18, EGLN1, ITM2C, NCF4, NEURL3, PRKG2, AK8, CHD3, ANAPC16, ADK, STAC2, NRROS, TNK2, KCNAB3, TXNRD1, CPAMD8, EDARADD, CSF3R, WBP1L, IL4I1, BAIAP2, KRT8, RPS6, ARHGAP26, PRR29, APH1B, LRRC47, SYNGAP1, VWF, ACTG1, RPH3AL, CARD11, E2F1, ADM5, TACC1, ZNF385D, KAT6A, KLHDC7B, TMEM33, SLC40A1, CLN5, EML1, ATP9A, KLF13, HDAC10, CBFB, AGAP2, EXT1, TACC3, NEK8, MRPL55, TNFRSF8, DENND2A, SRRM2, GGA2, ELP6, DUSP23, PAFAH1B1, COL22A1, NRDC, FOXJ3, CISH, TOGARAM2, RGS10, AVP, PRRC2A, ATP8A2, RPL13A, C1QTNF3, CAMKK1, BACC1, DUS1L, PTK7, THBS1, ASIC2, BIK, CLSTN1, CHRNA5, NTAN1, RASSF5, ZNRF1, JAML, MAP3K14, RPSA, CBX5, ELOA, CCDC50, HNRNPA1, EWSR1, ECI1, SMIM3, SOX18, TIAM2, ACACA, LGR6, RHBDL3, APBA2, ANKS1A, MPRIP, DLEU7, CCER1, NEURL1B, FBLN7, MDC1, ARHGEF1, CPXM2, PYROXD1, CEP135, NOTCH1, ZFAND2B, LASP1NB, FOXA3, FSIP1, ZNF362, EME2, UNC119B, ADAP1, SPECC1, ATF6B, DENND1A, PHF19, SIK2, CAMTA1, DNM3, CNTROB, LPIN1, ITGB2, AXIN1, PLAT, NPPA, ZBTB16, GP5, ANKRD44, PRDX5, BCAR3, BANP, RPTOR, APOM, TACC2, ACOT2, MYG1, RNF145, FASTKD5, FLNC, CNOT12, OCLN, GRN, EFEMP2, MTURN, ZNF608, SHLD1, PITPNC1, LY6G5C, NXN, CC2D2A, ARL3, RUFY4, BSDC1, PLEKHF1, MYO1C, CRYL1, ST3GAL1, TNFSF14, RABL6, STK24, FCN2, MED15, CORO1B, DHRS3, CORO2B, MTRFR, CACNA2D4, LPAR6, COL25A1, KRT1, SLC29A1, GPR55, FGF23, CLASP1, RNGTT, FGF18, PMEPA1, NR1H3, CSF2RB, EVA1B, LRAT, RNF216, NFKBIA, GRIK3, PLEC, SEMA4A, CSRNP1, SYNGR1, EVC, SLC9B2, CROCC, RASA3, SIAH3, SHANK1, NOS1AP, CAPN3, NDE1, RET, WNT5B, BAHCC1, PCBP1, PYCARD, MAN1A1, TNF, EVC2, DENND1C, SFSWAP, NADSYN1, FAM171A1, CBFA2T3, PHTF2, ACSF2, C6orf132, SLC7A7, MYH9, MNMIP1, LSM4, NUDT4, KLHL6, KIF7, DYNC2I1, CNTNAP2, MCRIP2, S100A4, CRYGN, PRKAR1B, AVPR1B, OSTN, ARHGEF25, SH2D3C, C11orf97, NRG2, RIT1, CAVIN1, GSE1, SCOC, SLC19A1, SERTAD2, PRDM16, CUTA, HYAL3, MRM2, PEX10, CD38, LTB4R, CRTC2, ATP10A, ADGRL1, OSBPL6, DMTN, SYDE1, NTHL1, PSMA7, SLCO3A1, IQSEC1, CDKAL1, CHI3L2, MYO1G, ARHGDIA, CCDC88B, BCL7A, PTGDR2, MTERF2, AQP1, CDYL, TIE1, ATXN2, EDN2, POLR2F, LIME1, PAX5, SEL1L3, CRACR2A, ZNF689, SORL1, SCD, IFITM1, POU3F1, PKM, TRIO, ARHGAP29, CSF2, ACSBG1, SRGAP3, PARP1, EGFL7, SMG6, ZMIZ1, FGR, CDC42BPB, COLEC12, TTLL1, FOXD2, PARD3, POLK, PELI2, ITGAL, KMT5A, GRK5, FYTTD1, BHLHE40, DUSP4, TBC1D16, ELOVL2, TOLLIP, USP7, ARHGEF3, MCF2L, FRS3, WT1, KMT2A, ANKRD11, CCT3, COX7A2L, ARVCF, PIP5K1C, ITPK1, HK1, CD300A, PEBP4, ITGB5, DENND4A, TP63, PPT2, FOXI2, NOTCH4, MGAT4B, CRTAC1, ERG, RHOBTB2, ADAMTS14, CACNA1C, PODN, CACNA1D, TSEN34, ROR1, LIMD2, GPSM3, SETD1B, RNF44, STX2, NFE2, PFKFB3, ARHGEF12, HSD17B14, DCUN1D2, BTBD19, SLC11A2, PIP4K2A, UBASH3A, MOB3B, JADE1, MBNL2, MEGF6, TPM1, SACK1A, ZBTB17, ARHGAP21, HS6ST1, MAB21L1, EEIG1, TTYH1, RARA, ARAP1, CARS2, BASP1, ADCY9, TCEA3, HS3ST3B1, ELK3, DBP, ANXA13, EOMES, GAK, KCNIP3, WDR37, KCNJ11, RIPOR2, SORCS2, ADRA2A, PDZD2, LYN, GNA12, SOX13, JADE2, VMP1, AKAP13, VWCE, SORBS1, SMOC2, CAPZA2, PLEKHA6, C19orf44, CCDC71, ARMC7, ARL4C, ASB2, C3orf18, IFT81, LST1, HIVEP3, TM4SF19, SRRM3, CD247, ALAS1, RUNX3, TECPR2, GFI1, BRCA2, TRIM14, ST7, IL3, KLF6, KLK1, RELT, SPG11, RPS18, PRKCH, TMEM51, RAB7A, ST6GAL2, WWOX, DDIT4, GTPBP2, ARF1, PTDSS2, SERINC5, AKAP8L, PDE3B, IRF5, FBRSL1, PPARGC1B, KRT71, TRPS1, SMAD6, SLC2A1, CPA3, SLC45A3, EZR, FNTA, RERE, CCL2, SYNDIG1, FIP1L1, MT2A, TTC22, GLIS1, RARG, ADHFE1, GMDS, HLA-DMA, MBTPS1, ZBTB1, SCYL1, CLCN6, ELF3, CYGB, RASL12, GADD45GIP1, GBP5, PTK6, HOXA7, SETD7, DOK2, ARPC5L, PPP1R18, HDGF, TCEA2, SEPTIN9, SLC50A1, MFSD2B, GTPBP1, FBLN2, LRRC32, HNRNPA2B1, KCTD2, RARRES2, SH2D7, AKT3, ELOVL6, CPNE5, MAG, PGAP3, CENATAC, KLF16, VEGFC, SYNJ2, SOCS3, DOK4, F2RL1, SLC5A4, MYH10, VKORC1, PCCA, FAM222B, GDF11, RHOC, ADO, POLR2I, HK3, DLG5, SPTLC2, MYOM2, RPS12, HIF3A, PXMP4, ZEB2, ITGAM, KLF2, JMJD6, CAND1, PILRA, MEOX1, PYROXD2, SPSB1, HTR2B, PRDM15, SGCE, FLNB, TPK1, BST2, COLEC11, CTSD, FNBP1, P4HTM, ADD3, KAZALD1, TMEM114, ABR, C1orf174, LOXL1, TBC1D5, LATS2, GNG7, CERS4, ITIH1, RHOG, SLC52A3, MGAT2, NFE2L2, PSMB9, LTB, CORO1A, PRKAG2, CEP128, NKX2-6, ZKSCAN3, B3GALT2, NUP210L, UBE2G2, IQCN, CDKN1A, LRP5, CCDC40, FAM110A, IFT122, LMNA, ZNF710, GNPDA1, C10orf105, GNG11, UBTD2, ABTB3, DGKD, MPI, ATOH8, CHML, LACTB2, APBA3, CSNK1G2, PTPRN2, CREG1, C6orf120, PPP1R15A, DKK3, PPP1CB, WDR91, ZFYVE21, KCNA3, CFAP46, THRA, PAK4, GSTO2, PTK2, KCNQ1, ADORA2B, SLC1A5, ANAPC5, IRF2BP1, GALNT2, PRICKLE2, TIGIT, PIPOX, ANPEP, BRD9, TEKTL1, B4GALNT4, CPNE3, RFXAP, FURIN, ISG15, CKMT2, TLL2, WNK1, PRR15, MAN1C1, EFCC1, ACHE, ACOX2, TRIP6, IL7, DNMT3A, KDM2B, HPSE2, TNPO1, ZAP70, NT5C1A, GPX1, RCAN3, BCL2, CUX1, RCAN1, ASAP1, BABAM2, IMMP2L, CTSA, ITGA2B, SFI1, ADAMTS2, SLC38A10, MBNL1, IL32, TAF1B, HDAC4, ZC3H3, OR2B6, JAG2, XYLT1, RPL37, ACTN1, DTNB, RNF4, SHC1, JCAD, CDC7, CDK6, ZC3H12D, GRM2, PTGFRN, HMGA1, LHFPL2, ATF4, CX3CR1, FBXL16, XPO6, MLF2, H6PD, MYOM1, BCAN, TRIM71, EMP1, KIF13B, LRIG1, COMMD7, TEX19, CYTIP, DUSP2, TNRC18, OSBPL5, CFAP99, KIAA1614, RPL13, MLXIP, CHCHD4, RBM20, ARSJ, NCAPD3, HNRNPF, C5AR2, PAOX, ULK4, RAP1GAP2, LSP1, KCNJ8, PPP1R13L, ADTRP, CREM, PABPC4, ZNF267, PCGF3, RORA, TM4SF5, FHOD3, EFNA5, SRRT, CXCR5, NFKBIE, C1RL, SH2D4A, ABCC4, ETS2, ATP11A, IFNL4, CAPZB, KCNN4, SLFN12L, ZNF354B, PCDH9, GALNS, DUSP6, CLU, BCL11A, ABTB1, SLC1A4, TNFRSF4, B3GALNT1, LRRN4CL, RUSF1, CYTH4, STIM2, KBTBD13, DHRS13, COQ8B, DDHD1, PITPNA, B4GALT1, MACROD1, PRF1, SPATA33, SIN3B, SMAD3, CTTN, EIF2B5, CACNB2, SKI, ABTB2, USP2, NME9, PLAGL1, MRTO4, RBMS1, XKR6, HPN, FAM181B, TRPC4AP, NWD1, BAD, FECH, EIF4A2, PATZ1, CNN3, NEK6, F2RL3, OPRM1, CHLSN, ABCC1, CD59, NDUFS5, PANK4, ADORA2A, INPP5D, RALA, RHBDD2, HIC1, C16orf95, RFX7, ACOX3, MECOM, PDE6G, LMO7, TMPRSS6, MIDEAS, KCP, KLF11, PHF20, NSD1, TNIK, TRMU, NSMF, LTA, C4orf33, BRF1, FLRT2, PODNL1, PLCL2, MYO5C, AMZ1, CLUL1, DPM2, DXO, ADAMTS10, DISC1, NREP, CD2BP2, TPST1, CCDC92, GALNT5, PCIF1, C4orf36
Column: 13148_2026_2048_MOESM2_ESM.xls-Table_S17-Unnamed_1

Genes (15): DNMT3A, RHOC, E2F1, ITGAL, DNM3, NOS1AP, HPN, PIK3IP1, FAM171A1, GFI1, VKORC1, UNC119B, KCP, LPAR6, PPP1R1B
Column: 13148_2026_2048_MOESM2_ESM.xls-Table_S18-Table_S18_Detailed_information_of_all_colocalization_results_for_significant_associations_in_MR

Paper: PMC12888249 (part 2 of 2)
